Gene lists read by software from the paper's tables and supplementary files (Rummagene). Names were converted to human gene symbols, whatever the organism studied; row order is not kept.

Genes (5): C3 C4A C5 C6 C7
Column: biomedicines-11-00589.nxml--NLI
Caption: or of the right hand if both hands were similarly affected (range: 39–86 mA) (**Table 1**)  Subject’s demographics and clinical characteristics and intensity of stimulation at C3-C4 and C6-C7 vertebral segments. The last two columns consist of the intensity of stimulation of each of the segment levels that received electrical stimulationC4C5C7C6C3T10.63

Paper: PMC9953486
